Paper: PMC12848542
Source: Rummagene, which extracts columns of genes from supplementary tables. Genes are given as human symbols even where the study used another organism, and not in the table's order.

Column: CRVE-2026-8709546.nxml-Table_3-Target
Genes (7): EGFR, ERBB2, KDR, KIT, KITLG, PDGFRB, VEGFA
